Paper: PMC8484380
Gene lists read by software from the paper's tables and supplementary files (Rummagene). Names were converted to human gene symbols, whatever the organism studied; row order is not kept.

Column: 41598_2021_98698_MOESM1_ESM.xlsx-Sheet1-Unnamed_0; 41598_2021_98698_MOESM2_ESM.xlsx-Sheet1-Unnamed_0; 41598_2021_98698_MOESM2_ESM.xlsx-Sheet1-Unnamed_14
Caption: The data relating to this evaluation is available online as supplementary material (Data Set **1**)  Supplementary Information 1
Genes (6): ACKR2, CENPX, DIO2, DIO3, MAB21L3, UBA7

Column: 41598_2021_98698_MOESM1_ESM.xlsx-Sheet1-Unnamed_2
Caption: The data relating to this evaluation is available online as supplementary material (Data Set **1**)  Supplementary Information 1
Genes (8): C12orf57, C2, C3, C4A, C5, C6, C7, C9

Column: 41598_2021_98698_MOESM1_ESM.xlsx-Sheet1-Unnamed_3
Caption: The data relating to this evaluation is available online as supplementary material (Data Set **1**)  Supplementary Information 1
Genes (5): BLOC1S3, FUT1, MLC1, SLC7A4, THPO

Column: 41598_2021_98698_MOESM2_ESM.xlsx-Sheet1-Unnamed_8
Caption: each criterion. The experts’ opinions are elicited using the linguistic variables presented in Table **2**  Supplementary Information 2
Genes (5): C7, FUT1, MLC1, SLC7A4, THPO
